Paper: PMC6409365
Source: Rummagene, which extracts columns of genes from supplementary tables. Genes are given as human symbols even where the study used another organism, and not in the table's order.

Column: fimmu-10-00257.nxml--Target
Caption: Cytometry Measurements” from McArthur et al. (36, 37) using the monoclonal antibodies listed in **Table 2**  Mass cytometry panel showing antibody target, stable metal isotope (or other label), antibody clone, and a brief description of the target functionCD14CD19IL-4CXCR5Biotinα4β7FITCCD8IL-6CCR4MIP-1βCD107aTNFαCD62LCD45CD27IL-2CD69CXCR3IL-17AIFNγIL-10CD154 (CD40L)CD45RACD3Granzyme BIL-21ICOS (CD278)CD4PD-1*CCR6Cell I.D. (DNA)Viability
Genes (18): CCR4 CXCR3 CD4 IL10 CD27 IL4 CCR6 CD19 CD8A IL6 IL2 CXCR5 PTPRC CD14 SELL LAMP1 CD69 IL17A
